Gene lists read by software from the paper's tables and supplementary files (Rummagene). Names were converted to human gene symbols, whatever the organism studied; row order is not kept.

Genes (91): PRF1, RPS17, RPL13, RPL3, RPS19, ARPC3, RPL27A, RPL32, RPL11, IFITM3, FAU, SON, RPS2, RPS10, CALM1, RPL23A, RPL35A, EEF1A1, RPL13A, RPL19, RPL39, RPL15, PABPC1, B2M, RPS3A, RPL18, ITGAL, MT-ND3, RPL35, DDX5, RPL5, RPL4, PTMA, RPL21, RPL41, TMSB10, TMSB4X, SRGN, RPS14, RPL30, RPS3, RPS24, FCER1G, RPL37, RPS25, HLA-B, RPL17, RPL36A, RPS5, TPT1, RPS8, S100A4, RPL10, RPS12, RPS18, RPS15A, SRSF5, RPL28, RPS23, RPS20, RPL31, RPL37A, RPL27, RPS6, PSMG2, RPL18A, RPS4X, RPS27, GNLY, UBA52, RPS21, RPL38, RPL7A, IFITM1, RPS7, ATP5MG, RPL24, RPS27A, IFITM2, MT-CO1, RPL9, MT-ATP8, TPM3, RPS16, CD2, RPS15, RPL34, RPS29, RPLP2, RPS28, EEF1B2
Column: RMB2-24-e12671-s001.xlsx-TableS3-Unnamed_2

Genes (86): RPLP0, KLRB1, ACTB, RPS8, RPL30, UBC, RPS24, CD52, RPS21, RPL18, RPL19, S100A6, RPL18A, RPL32, RPL13, RPS19, MT-ND3, RPS15, RPL24, ATP5MG, HLA-B, EEF1A1, RPL39, RPL35A, MT-CO1, RPS28, RPS12, MT-ATP8, ARPC3, RPL26, ATP5ME, RPL28, RPS18, RPL31, RPL34, RPS7, COX7C, RPL21, UBL5, TMSB4X, RPS11, RPS29, FTH1, SAP30BP, GMFG, RPL15, RPL6, RPL35, PPWD1, IL32, RPL17, RPL23A, RPS20, RPS27A, RPL37A, RPS15A, RPS23, POLR1F, RPL13A, CALM1, PPIG, RPL41, RPS3A, RPL27, UBB, VAMP8, FAU, RPL5, RPS13, DDX5, RPL11, CD3D, S100A4, RPS14, TMSB10, CCL5, RPS2, RPS25, PSME1, RPS27, RPLP2, GTSF1, ATF7IP2, TPT1, RPL10, B2M
Column: RMB2-24-e12671-s001.xlsx-TableS3-Unnamed_4

Genes (93): RPS3A, FAU, RPS5, RPS9, CD52, RPL27A, TMSB4X, RPS4X, RPS7, TMSB10, RPL10A, RPS21, RPS25, RPS11, RPS13, PABPC1, RPS12, RPS29, RPL9, RPL23, RPL37A, RPL6, RPS8, RPS16, RPL12, RPL13, RPL7, RPS27A, RPSA, RPS19, RPLP2, RPL4, RPS14, RPS23, RPL39, RPS28, TPT1, RPS10, RPL11, EEF1A1, EEF1G, RPS24, NACA, RPL35, RPS15A, SRSF5, RPS2, RPL26, RPL23A, RPS3, RPL32, RPL13A, PFDN5, RPL21, RPL28, RPL18, RPL5, RPLP0, RPS15, RPL14, RPS17, RPL31, RPL24, HLA-B, RPL27, RPL17, RPL34, RPS20, RPS18, UBA52, RPL37, RPL30, EEF1B2, RPL35A, RPL15, RPL38, RPL10, TOMM7, EIF1, RPS6, DDX5, RPL3, B2M, RPL36, RPL41, PTMA, MT-CO1, RPL18A, RPL36A, RPL19, RPLP1, RPL29, RPS27
Column: RMB2-24-e12671-s001.xlsx-TableS3-Unnamed_6

Genes (94): RPL7A, RPS9, EEF1A1, RPL26, RPL21, RPS18, RPL17, RPL15, RPS28, RPS15, RPSA, RPL41, TPT1, TOMM7, RPS16, RPLP1, RPL31, RPL29, DDX5, RPL36A, RPL10A, RPL4, RPS6, RPS4X, TMSB10, RPL13A, RPS3, RPL38, RPL19, RPL6, RPL9, RPL30, ACTB, RPL14, RPS8, RPL36, EEF1B2, B2M, CALM1, RPS27, RPL34, RPL39, PFDN5, RPS7, RPL37, RPL32, RPL24, RPL12, MT-CO3, RPS27A, FAU, RPL18, RPS3A, RPL37A, RPS29, RPLP0, RPS21, RPL7, RPL27, MT-CO1, RPL35, RPL23A, PABPC1, RPL18A, RPS23, RPS5, HLA-B, EEF1G, UBA52, RPS11, RPS13, RPS10, MT-CO2, RPL35A, NACA, RPS15A, RPS14, RPS20, RPL28, RPS25, RPL3, RPL5, RPL10, RPL11, RPL13, RPLP2, RPS2, RPS12, RPL27A, RPS24, CD52, TMSB4X, RPS17, RPS19
Column: RMB2-24-e12671-s001.xlsx-TableS3-Unnamed_8

Genes (95): RPL10, EEF1A1, RPL12, CD52, RPS3A, RPL15, RPS9, RPL31, RPL35A, RPL37A, RPLP2, RPL36, RPS7, TMSB4X, EEF1G, RPL30, RPS23, RPLP0, RPS25, S100A4, RPS2, PABPC1, RPL13, RPL34, RPL7A, RPS19, RPL37, RPL41, RPS6, RPS21, RPS12, RPL26, DDX5, RPL13A, B2M, MT-CO1, RPL18, RPL5, RPL27, RPL32, RPS27A, RPL14, RPS4X, RPL21, EEF1B2, RPL7, RPL36A, RPL17, RPL24, RPL38, RPL28, RPLP1, SRSF5, RPS18, RPS14, RPL6, RPL9, RPL29, RPL39, RPL10A, RPS20, RPS15A, RPS29, MT-CO2, NACA, RPS27, RPL35, CALM1, RPL19, RACK1, HLA-B, RPS3, RPL27A, UBA52, RPS17, TMSB10, RPS8, RPS13, TOMM7, RPS24, RPL4, RPL11, RPL23A, RPS16, TPT1, RPS15, FAU, RPL3, ACTB, RPL22, RPS28, RPS10, RPS11, RPL18A, RPS5
Column: RMB2-24-e12671-s001.xlsx-TableS3-Unnamed_10

Genes (94): RPL15, RPL10, RPL13, RPS27, RPS18, RPL28, PABPC1, RPS27A, RPL18A, RPS12, RPS24, RPL36A, TPT1, RPL29, RPS6, RPL26, FAU, RPS16, RPS8, RPS15A, RPL41, UBA52, RPS3, RPS14, TMSB10, RPS21, RPL31, COX7C, RPS2, RPS9, RPS11, NACA, RPL27, RPS25, EEF1B2, RPL39, S100A4, RPL9, EEF1G, RPL12, RPL18, RPL35, RPS23, RPL5, B2M, RPL4, HLA-B, RPLP1, RPL37A, RPS7, EEF1A1, ACTB, RPL38, RPL30, RPS13, MT-CO1, RPL34, RPS28, RPL36, RACK1, RPL24, RPL35A, RPS29, TMSB4X, RPLP2, RPL6, RPL14, CALM1, RPS20, RPL27A, RPS10, CD52, RPL17, RPL37, RPS4X, RPS3A, RPL13A, RPL19, SRSF5, RPL7A, RPL21, RPL3, RPL7, RPS17, RPL11, RPL23A, RPLP0, RPS5, RPS19, RPL10A, MT-CO2, RPS15, RPL32, DDX5
Column: RMB2-24-e12671-s001.xlsx-TableS3-Unnamed_12

Genes (92): RPS19, RPL34, RPL15, RPL9, RPL35, EEF1G, DDX5, RPL37A, RPL10, RPL6, RPL36A, FYB1, RPS12, RPL30, PTPRC, RPS8, CD52, RPL37, RPL28, RPL4, RPL12, RPL23, FAU, RPL14, RPL26, RPL3, EEF1A1, RPL27A, ATP5ME, RPL36, RPL13, RPL35A, RPS3, RPS20, RPL13A, NACA, RPS28, RPS27A, PTMA, RPL17, TMSB10, RPL41, RPS10, RPS15, RPS16, RPLP0, RPS24, RPS14, RPS15A, RPS25, RPS5, RPS21, RPLP1, PABPC1, RPL18, RPS9, RPL32, RPL18A, RPL27, RPL31, RPS18, RPL21, RPL11, RPL39, RPS3A, TPT1, TMSB4X, RPS23, RPS4X, RPS13, RPL5, RPS2, EIF1, RPL7A, RPL7, RPL29, RPS6, COX7C, UBA52, RPL19, RPS27, RPS17, B2M, RPL24, RPL8, RPL38, RPLP2, RPS11, RPS29, SRRM1, RPS7, RPL23A
Column: RMB2-24-e12671-s001.xlsx-TableS3-Unnamed_14

Genes (90): RPS10, RPLP0, FAU, RPL13A, RPS20, RPL35, RPL39, RPS2, RPS11, RPS24, RPL7, EEF1B2, RPL14, RPS13, COX7C, RPL36, AIF1, RPS3, RPS17, RPL9, RPL30, RPL11, RPL6, RPS3A, SARAF, EIF1, RPL5, RPL23, EEF1G, RPS25, SRSF5, SLIRP, RPS18, RPLP2, EEF1A1, RPL38, RPL23A, RPL37A, RPL10, RPLP1, RPS29, EDF1, RPL12, RPL32, RPL3, RPL7A, TMSB10, RPS15, RPL27A, TMSB4X, RPS7, RPL10A, RPL18A, RPS4X, RPS14, RPL18, RPL19, RPL29, RPL34, TPT1, RPL26, RPL8, RPL41, RPS15A, RPS27, RPL27, RPL13, RPS12, RPL35A, GMFG, RPS6, SH3BGRL3, RPS23, RPS21, RPL22, RPL21, RPS27A, RPL31, RPL15, PHYH, RPS9, RPS19, B2M, RPS16, RPS28, UBA52, RPL36A, RPL17, RPS8, RPL37
Column: RMB2-24-e12671-s001.xlsx-TableS3-Unnamed_16

Genes (91): RPS23, RPLP2, MYL12A, RPL19, MYL12B, RPL4, TMSB4X, RPL41, RPL37A, RPL21, RPS13, RPS2, SRSF5, RPL29, FTL, RPL15, RPL17, TAF1D, RPL39, RPL26, RPL23A, RPL27A, RPL18A, RPL18, CAMTA1, UBA52, RPL9, UBXN4, RPS14, RPS18, B2M, RPS10, RPS28, RPL31, RPS11, RPS24, RPL22, COX6C, FAU, RPSA, NACA, RPS3, RPS21, RPL32, RPS27, RPLP0, RPS29, RPL38, BTF3, RPL24, RPL37, RPL7, RPL13, RPS12, DDX5, EEF1A1, RPL27, RPL6, RPL14, RPS19, MATR3, RPS27A, RPS15A, RPS6, RPL10A, RPS17, RPL13A, IFITM1, RPS25, RPL3, RPS15, TPT1, RPL36, RPS16, RPS20, RPS7, RPS8, SON, RPL35A, RPL11, RPL30, SEC61G, RPL28, CD52, TMSB10, RPL34, RPL5, RPS9, RPS3A, RPL10, RPL36A
Column: RMB2-24-e12671-s001.xlsx-TableS3-Unnamed_18

Genes (93): RPL28, RPS2, RPS10, RPL37A, PTPRC, RPS16, MT-CO3, RPS12, RPL6, RPS8, RPLP2, EEF1A1, RPL5, RPL30, RPS5, RPL9, NACA, RPL11, RPS25, APPL1, RPS15, RPL34, LEPROTL1, RPS7, RPLP1, RPL24, RPL12, RPS6, RPL37, RBM34, UBA52, CD3D, RPL32, TRAF3IP3, RPL10, RPL41, RPL8, RPL14, RPL39, B2M, RPL19, RPS18, RPL36A, RPS28, RPS14, FAU, RPL26, RPL38, RPL31, DDX5, RPS3A, MT-CO1, RPS24, RPS23, RPL27A, PABPC1, RPS4X, RPS15A, TPT1, EEF1D, RPL27, RPS11, RPL18A, RPL15, RPS9, RPS13, RPL3, RPL10A, MT-CO2, RPS17, RPL21, RPL13A, RPL22L1, SMARCA2, TMSB4X, RPL22, RPL36, RPS29, PPIG, RPS3, RPS27A, RPL23A, RPS19, HNRNPA1, RPL17, RPS21, RPL13, RPL7, RPL35A, TMSB10, RPL23, RPS27, RPS20
Column: RMB2-24-e12671-s001.xlsx-TableS3-Unnamed_20

Genes (93): RPL36A, RPL13, B2M, RPL37A, RPSA, RPL22, RPLP1, RPS11, RPL18, ACTB, RPL18A, RPS12, RPL37, RPLP2, RPL13A, RPL34, RPL9, RPS23, RPS15A, TMSB4X, FAU, MT-CO3, RPL14, RPL5, RPL26, RPL31, RPL11, RPS27, RPL39, RPL35A, RPS3A, RPS14, RPL27, PABPC1, RPL21, RPS5, EIF1, RPL19, RPL6, RPL4, TPT1, RPS20, RPL12, RPL10A, RPS7, RPL32, RPS29, RPL15, RPS6, RPS21, RPL10, RPL30, RPS19, RPS25, COMMD6, RPS13, RPL41, CHURC1, RPS3, RPS4X, RPL27A, CD52, RPS27A, LCP1, RPL29, RPL28, EEF1A1, RPS17, MT-CO1, RPL17, RPL35, UBA52, CALM2, RPL36, RPL3, RPS18, RPS16, RPL7A, TMSB10, RPS2, RPL7, HLA-B, COX7C, RPL38, RPLP0, EEF1B2, RPS8, RPS24, RPS10, RPL24, RPS15, RPL23A, RPS28
Column: RMB2-24-e12671-s001.xlsx-TableS3-Unnamed_22

Genes (90): RPL23, RPL21, RPL41, RPS7, RPL9, RPL30, DDX5, RPL37A, RPL32, RPS3A, RPS15, RACK1, COX4I1, RPL39, RPS28, RPL27A, RPL7, RPL31, RPS14, BTF3, RPL38, RPL35, B2M, RPL10A, RPLP2, RPL15, RPL8, TMSB10, RPS13, RPS29, RPS20, RPL36A, RPS18, RPS12, RPL17, RPL28, RSL1D1, RPL35A, RPS3, EIF3K, RPL24, RPS27A, RPS6, RPL18, RPS19, RPL11, RPLP0, RPL37, RPL18A, RPS4X, RPLP1, RPS5, RPS10, RPL29, RPL12, PABPC1, TMSB4X, EEF1A1, RPL36, RPL3, RPS25, RPL6, RPS2, RPL34, RPL14, RPL19, RPS27, RPL27, SRRM2, RPS16, RPL13A, RPS8, RPS9, RPS15A, RPS21, TPT1, RPL22, RPS23, RPL10, RPL4, RPS17, EEF1B2, RPS24, IL7R, RPL5, RPS11, RPL13, COX7C, RPL23A, RPL26
Column: RMB2-24-e12671-s001.xlsx-TableS3-Unnamed_24

Genes (92): UBA52, RPL35A, RPS29, RPL17, RPS7, RPS21, B2M, RPS20, RPL5, RPL24, RPS16, RPS4X, EEF1G, PABPC1, RPL10, RPS3, RPL28, COMMD6, RPL41, RPL7, TMSB4X, RACK1, FAU, RPL15, RPL38, RPLP2, RPL14, RPS12, RPS5, RPS28, RPL4, EEF1A1, EEF1D, RPL9, RPS10, RPL3, RPL10A, NPM1, RPL18A, RPLP1, RPS27, RPL27A, RPL36, RPS27A, RPL32, RPS13, NACA, TMSB10, RPL23, RPS17, SARAF, RPS9, RPL19, RPS14, TPT1, RPS24, RPS18, MICOS10, EEF1B2, RPL35, RPL27, RPS15, RPL11, OCIAD1, RPL37A, RPL21, RPS8, RPL26, RPL23A, RPL34, RPS3A, RPS23, RPLP0, RPS6, RPL39, RPL13A, RPS15A, RPL12, RPL37, RPL31, RPS25, EIF3E, RPS19, MT2A, RPL13, RPS2, RPL30, RPL36A, MT-CO1, RPL22, RPL6, RPL18
Column: RMB2-24-e12671-s001.xlsx-TableS3-Unnamed_26

Genes (90): SRRM1, RPLP0, RPS25, IL7R, RPL5, PABPC1, NACA, RPL7, RPL17, RPL39, RPS7, RPL26, RPL31, TMSB4X, RPL35A, RPL35, RPS17, RPS19, RPS4X, RPS27, CD52, B2M, RPL32, RPL9, EEF1B2, RPS8, RPS11, RPL29, RPL34, RPL4, RPS13, RPL13, RPS15, RPS20, UBA52, RPS3A, RPL3, RPL36A, RPS28, RPS27A, CALM1, FTL, MT-CO1, RPL21, RPL14, RPLP2, EEF1A1, RPS5, IFITM1, TMSB10, RPS3, RPL38, RPL30, RPS2, RPL27, COX7C, EIF1, RPL36, RPS10, TPT1, RPL18, PFN1, RPS15A, RPS16, RPL23A, RPL6, EEF1G, RPS23, RPL27A, RPL10A, RPL11, RPL18A, RPL37, RPL28, RPS9, RPLP1, RPS24, RPS18, RPL37A, RPL19, RPS29, RPS6, RPS14, RPS12, FAU, RPL41, RPS21, RPL13A, RPL10, RPL15
Column: RMB2-24-e12671-s001.xlsx-TableS3-Unnamed_28

Genes (89): RPL10, COX6C, RPS14, PABPC1, EEF1A1, RPL7, RPS13, RPL27A, MYL12A, RPL19, RPS27, UBA52, IFITM1, RPL12, RPL35A, B2M, RPS10, RPL31, RPL11, RPL28, RPS19, RPS4X, RPL18, FAU, RPL18A, TPM3, RPL9, RPS8, FYB1, RPL3, RPS12, RPS6, RPL30, ITM2A, RPS18, RPL34, RPS2, RPL21, RPL27, RPL35, RPLP0, FTH1, RPS3A, RPS5, RPL15, RPLP2, RPLP1, RPL5, RPL38, RPS25, TPT1, RPS28, RPL39, SRRM1, RPL41, RPS17, RPL14, RPS20, RPL29, RPL26, RPS24, CALM1, PFDN5, RPS11, RPL13A, RPL37A, DDX5, RPL22, RPL32, RPS3, RBM39, RPS15, AIF1, RPS29, RPL37, RPS23, RPL23A, NPM1, RPL36, GMFG, RPS15A, RPS16, RPL17, TMSB4X, RACK1, TMSB10, RPS21, RPS27A, RPL13
Column: RMB2-24-e12671-s001.xlsx-TableS3-Unnamed_30

Genes (93): EEF1B2, RPS28, RPL14, RPS2, RPL10A, RPL7, RPL27, RPS12, TPT1, PABPC1, RPS21, RPL11, RPS18, ATP5MK, MT-CO1, RPS11, RPL23A, TMSB4X, EIF1, RPL39, TPM3, RPS10, RPS14, RPL26, RPS6, RPS4X, RPL13, RPL35, RPS16, RPL21, RPL13A, SON, RPL37, DDX5, RPL15, C11orf58, RPL34, RPL27A, RPS15, RPL19, RPL31, RPS5, EEF1G, RPL32, RPS24, RPL5, RPL29, MYL12A, PTPRC, RPLP1, RPLP0, RPS25, RPS19, RPL10, RPL28, TMSB10, RPL37A, SEC62, RPL18, EEF1A1, RPS29, FAU, RPS3A, RPS17, RPS15A, RPL41, FTL, RPS7, RPL3, RPS20, RPS13, RPL17, RPL38, RPL4, RPL18A, RPL30, RPS8, RPS27A, RPS23, RPS27, RPL35A, SERF2, RPL36, RPL36A, RPS9, XRCC5, NACA, RPS3, RPL6, RPLP2, B2M, RPL22, RPL12
Column: RMB2-24-e12671-s001.xlsx-TableS3-Unnamed_32

Genes (92): BTF3, RPS7, RPL18A, RPL17, RPS8, RPL35, TPT1, RPL37A, RPS10, RPL15, RPS3A, RPL35A, RPS24, RPL21, RPL37, RPS12, RPS18, RPL6, RPLP0, RPL4, RPL30, EEF1A1, RPL12, RPL38, RPS3, NDUFB5, RPL24, B2M, RPL13A, RPL36, RPS11, RPS13, RPS19, RPL23A, RPS29, RPL26, TMSB4X, NACA, RPL11, RPS28, RPS21, RPS17, CD52, PABPC1, RPL7A, RPS14, TPM3, RPL27, EEF1D, RPS27A, RPL19, RPL34, RPL7, RPL5, RPL10, RPL27A, PTMA, RPL18, RPS2, ABLIM1, RPS27, RPS16, RPS5, RPS23, EEF1B2, RPL31, COX7C, RPL41, RPS6, RPL3, FAU, RPLP1, RPL13, RPLP2, RPL9, RPS15, PTPRC, RPS9, SRSF5, TMSB10, RPL14, RPL10A, RPS15A, RPL39, RPL36A, RPS4X, RPL29, RPS25, RPS20, DDX5, RPL32, RPL28
Column: RMB2-24-e12671-s001.xlsx-TableS3-Unnamed_34

Genes (91): RPL38, RPSA, RPL37A, RPL21, RPS16, RPL3, RPS7, RPS29, RPS6, RPS3A, RPL29, TMA7, CD3D, RPS3, RPL10A, RPL10, RPS27, RPL37, RPS15, RPL28, RPS28, RPS21, RPL35, PABPC1, RPL34, RPS8, NACA, RPL15, RPL18, RPL4, RPL14, RPS13, RPS10, TPT1, H3-3A, EEF1A1, RPL11, RPL8, ARPC3, EEF1B2, RPS2, RPL18A, RPL12, RPS20, B2M, UBA52, RPS17, RPS9, RPL5, RPL31, RPS27A, RPS25, RPL27, RPS24, RPL26, RPL6, RPS5, FAU, TMSB10, RPLP1, RPL36A, RPS15A, RPL19, RPS11, ARPC5, FTH1, RPL39, RPL23A, RPL23, RPL36, RPL24, EEF1G, RPL32, YWHAB, RPLP2, NDUFB1, TMSB4X, RPS14, RPS12, RPL27A, RPS19, RPL35A, RPL13, RPL13A, RPL7, MT-ATP8, RPS18, RPL41, RPS4X, RPL17, RPL30
Column: RMB2-24-e12671-s001.xlsx-TableS3-Unnamed_36

Genes (92): RPS27A, MPP1, MT-CO1, RPL13, MYL4, RPS24, RPS27, AHSP, RPS15A, GABARAPL2, RPS25, SLC25A37, SERF2, SLC25A39, EIF2AK1, SELENBP1, OAZ1, MKRN1, HBB, RPS8, RPS29, HBA1, SEC62, MYL6, RPL17, YBX3, GUK1, FKBP8, RPS3, BSG, TPT1, UBB, RPS21, GYPB, BLVRB, HBG2, PRDX6, RPLP1, MT-CO3, RIOK3, CA1, H3-3A, RPS17, BNIP3L, RPL11, FTL, RPL21, RPL30, GPX1, UQCR11, COX6B1, RPS23, GYPC, RPLP2, SNCA, ALAS2, RPS18, HAGH, RPLP0, RPL37A, GYPA, FTH1, RBX1, GSPT1, UBL5, RPL41, RPS12, DYNLL1, EIF1, RPL31, RPS13, SLC4A1, UBE2H, RPL13A, RPL18A, HBM, HBA2, RPS2, RPS28, NCOA4, RPS3A, TERF2IP, UBA52, TANK, PRDX2, BPGM, FAU, HEMGN, PDCD10, TMCC2, HBG1, SKP1
Column: RMB2-24-e12671-s001.xlsx-TableS3-Unnamed_38

Genes (90): TENT5C, SKP1, YPEL3, MAP1LC3B, PRDX2, BCL2L1, UBE2B, UBA52, EIF5A, SEC62, ATP5F1D, BLVRB, EIF1, MYL4, SLC14A1, MRNIP, UBB, CTBP2, COX6A1, ATP5F1E, RPS12, NDUFA3, NCOA4, STOM, INPP5D, TRAK2, OAZ1, GPX1, YBX3, FTH1, BSDC1, ATP6V0C, COX7B, HBA2, HBG1, AHSP, RAD21, SLC25A37, SLC25A39, MAP1LC3B2, GLRX5, ALAS2, FBXO7, HBM, MARCHF8, R3HDM4, C11orf21, MPP1, GLUL, SPECC1, HBA1, CISD2, ADIPOR1, UCP2, HBB, ANKRD9, RNF10, RPL4, FKBP8, AGO2, HPS1, GYPA, EMC3, SNCA, GYPB, MXI1, MIMS2, PNPLA2, SERF2, TMEM14B, GNAS, SMOX, RNF11, RPL21, RPL7, GYPC, OAT, GUK1, ATP6V1D, FAXDC2, ANAPC16, KRT1, CYB5R3, MT-CO1, SLC4A1, RGS10, BNIP3L, FTL, CA1, HBG2
Column: RMB2-24-e12671-s001.xlsx-TableS3-Unnamed_40

Genes (91): BNIP3L, TMA7, ALAS2, RPIA, RAB2B, BSG, UROD, FIS1, SLC25A39, GABARAP, SOD1, RPS26, BTF3, SERPINI1, SLC25A37, HBB, EIF5A, RNF139, NDUFA3, RNF10, LAMTOR5, RPSA, BCL2L1, AK7, PITHD1, SKP1, CISD2, ATP6V0C, ISCA1, MAP1LC3B, BAG1, UBE2B, SEPTIN2, USP12, CA1, HBM, FTL, UQCRB, PEF1, NUP50, LPIN2, SLC4A1, AHSP, PSMF1, ATP6V1A, C4A, CDC34, MFN2, HBG1, CDKN2D, LYL1, YBX3, AKAP8L, CDC42, MKRN1, DCAF12, B4GALT3, RPS12, TAF10, MT-CO1, HBA2, MYL6, FBXO7, EPB42, HBG2, GYPB, PFDN5, DCUN1D1, NCOA4, KMT5B, GABARAPL2, ADIPOR1, TMOD1, ASNSD1, RHBDD1, AKAP19, HBA1, FGFR1OP2, BLVRB, TMEM167A, CSDE1, UBB, EPB41, TMCC2, BPGM, SELENBP1, CCNDBP1, SDCBP, UBL7, SNCA, POLL
Column: RMB2-24-e12671-s001.xlsx-TableS3-Unnamed_42

Genes (90): PCGF5, OPA1, CPEB4, LPIN2, CIZ1, MRFAP1, HBA1, PPM1A, SH3GLB2, USP4, CIRBP, OPTN, FECH, MKRN1, HBM, TMBIM6, SLC4A1, FTL, AHSP, ATP5MG, MT-CO1, UQCR10, UBB, BSG, CMPK2, BCL2L1, CTSB, CYSTM1, HBG1, DYNLL1, RPS15, H4C13, GPX1, COQ7, SLC25A37, DNAJA4, FBXO7, SELENBP1, SH3BGRL, MXI1, RPS2, HBS1L, HBG2, GYPC, PHOSPHO1, GYPB, NCOA4, KAT2B, IGF2BP2, WASHC2C, HPS1, RPS12, WDR48, ZMAT2, RHD, CDC34, SLC25A39, FKBP8, TMT1A, PNRC2, MAP2K3, RPL41, HBB, GATA1, GUK1, SLFN14, HBA2, OSBP2, GADD45A, RIOK3, ST3GAL1, ACSL6, OAZ1, MYL6, SDCBP, COX6B1, ARF1, RBM38, TRIM58, BNIP3L, RPL21, MAP1LC3B, GLRX5, YBX3, RNF10, ALAS2, SNCA, ECSIT, ITLN1, WNK1
Column: RMB2-24-e12671-s001.xlsx-TableS3-Unnamed_44

Genes (91): RPL21, MT-CO1, RPL13, RPS14, HBA2, ATP5F1E, AHSP, DCAF12, TALDO1, SLC25A39, C9orf78, BLVRB, UROD, TERF2IP, MYL4, HBQ1, MXI1, UBA52, RNF10, H2AJ, SELENBP1, HBM, RPL31, HBG2, RPS12, RETREG3, YBX1, FBXO7, BSG, CMPK1, CDC34, EIF2AK1, NDUFA1, BAG1, GUK1, PSMB7, SNX3, GMPR, LAMTOR5, SNCA, HAGH, EPB42, MAP2K3, RIOK3, BNIP3L, EIF3H, MKRN1, SLC25A37, SKP1, UBB, RPS10, YBX3, H2AC19, CMAS, TESC, GLRX5, SOD2, HBB, STOM, FTL, SH3BGRL3, HBA1, TCP11L2, ATP5ME, UQCR11, OAZ1, HBG1, NDUFB4, CA1, MYL6, MOSPD1, FTH1, GABARAPL2, ELOB, FAXDC2, ITSN1, ALAS2, BPGM, UBE2H, CCNDBP1, TMEM59, ATP5MF, GPX1, PRDX1, LGALS3, SERF2, FKBP8, MED16, SLC4A1, TBC1D17, RBX1
Column: RMB2-24-e12671-s001.xlsx-TableS3-Unnamed_46

Genes (88): MT-CO2, MAZ, RPS13, HBB, RPS15, MT-ND1, RPS27, GAPDH, UQCR10, RPS21, MT-CO1, OPTN, RPL37A, RPL27A, MT-ND3, RPS28, HBG2, RPL35A, HBG1, DAZAP1, KIF6, COPS9, HBA1, RPS24, OST4, RPL15, RPLP1, RPS20, RPS2, RPL12, UBA52, RPS27A, MKI67, RPL13A, FKBP8, SERF2, AK1, ATMIN, PRDX2, SOD1, PTRHD1, MT-CO3, AHSP, FKBP1A, RAN, HBA2, RPS12, RPL10, MT-ND5, RPL32, OAZ1, H3-3A, FKRP, PPIA, MT-ND4, RPS11, MDH1, GYPB, HBM, MRPS11, RPS5, RPL29, FAH, TFDP1, GNAS, NDUFA3, COPS6, FTL, YBX1, NDUFB1, RPL9, RPLP2, FAU, RPS18, UBB, HSP90AA1, MYL4, RPL21, RPL18A, UBL5, ATP5F1E, RPS19, RPLP0, RPL35, AP2M1, RPL41, COX6B1, CALM3
Column: RMB2-24-e12671-s001.xlsx-TableS3-Unnamed_48

Genes (78): RPL30, ATP5F1E, RPS12, RPLP2, MT-CO3, MT-CO1, FAU, LYL1, RPL28, ABO, HBA2, XPO7, RPS28, SEC62, MT-ND5, RPL41, AHSP, RAD23A, STOM, RPL15, MT-ND4L, PTGFR, HBD, GABARAPL2, NRXN1, BNIP3L, RPS11, DYNLL1, EIF2AK1, TPT1, MARCHF6, FBXO7, EIF5A, SERF2, ATP5PF, HBA1, MT-ATP6, REXO2, RPS17, RPS20, FTH1, RPS15A, METTL4, ALDH6A1, RPL21, RPS26, UBA52, HBB, SUPT20H, UBB, MT-CYB, SIAH2, MT-ND2, FTL, HBG1, MT-ATP8, RPL32, GAPDH, SNCA, RPL35A, R3HDM4, YBX3, MT-ND4, MT-CO2, TANK, SLC25A37, TMOD1, EIF1, PMS1, UBE2V1, CHRNB4, RPLP1, CA1, GABPA, MAVS, RGS10, HBG2, MT-ND1
Column: RMB2-24-e12671-s001.xlsx-TableS3-Unnamed_50

Genes (92): HBB, MAP2K3, MICAL2, FTL, OAZ1, RPS25, RPL6, NAP1L4, GLUL, RPL21, ANP32B, DCUN1D1, BSG, HBA1, YIPF5, ASCC2, AHSP, NAPA, COPZ1, PA2G4, SVBP, BNIP3L, RNF10, DCAF11, PHOSPHO1, MYL6, FECH, GYPC, BLVRB, PFDN5, UBE2O, DCAF12, BTF3, WIPI2, CTSB, TTC1, HBQ1, RPS11, EPB41, CDC42, SSR4, UBA52, TFDP2, RPS20, PET100, HBG1, NT5C3A, GUK1, BCL2L1, TPT1, OAZ2, RNF11, ALAS2, MT-CO1, FUNDC2, YBX3, MXI1, RPS10, IFIT1B, HBG2, MKRN1, DHX40, ODC1, RPL38, VCF1, HBM, WNK1, SLC25A37, PITHD1, SLC25A39, TRIM58, ZMAT2, PSMF1, FKBP8, UBE2H, MPST, ACP1, UFC1, PABPC1, R3HDM4, FTH1, MYL4, SEC62, HBA2, SKP1, SLC4A1, EIF3I, UBB, MAP4K5, SNCA, POLR1D, USP15
Column: RMB2-24-e12671-s001.xlsx-TableS3-Unnamed_52

Genes (92): WNK1, UBB, RPL41, SEC62, ARPC1A, SERF2, TMCC2, HBA2, FKBP8, HBQ1, ASCC2, SELENBP1, MT-ND3, SPECC1, GPX1, MAP2K3, UBA52, CCNDBP1, MARCHF8, LAMTOR5, FBXO7, PRDX6, DCAF12, HBM, RNF10, SCAMP2, NCOA4, STRADB, UBE2O, HBA1, FAM50A, MT-ATP6, PFDN5, ATP5MF, HBB, ELOB, R3HDM4, EPB41, MT-CO2, MBNL3, DNAJB4, TMEM14B, LBH, PSMD9, BSG, BLOC1S6, SLC25A37, MIMS2, FTL, HBD, MOB2, MICAL2, RPS12, NDUFA3, EPB42, BNIP3L, COX7B, UQCR11, YBX3, GABARAPL2, GTF3A, HBG1, ATP5ME, DCAF11, BLVRB, RBIS, ATXN3, SOD1, IFIT1B, GYPB, BCL2L1, SLC4A1, HEMGN, OAZ1, OSBP2, SH3BGRL3, MXD4, SEC31A, SLC25A39, MKRN1, HBG2, SKP1, RPLP2, MT-CO1, RAB2B, ALAS2, SNCA, CA1, MAN2A2, ITSN1, AHSP, RPL19
Column: RMB2-24-e12671-s001.xlsx-TableS3-Unnamed_54

Genes (90): HBG2, MPP1, FECH, HBA1, NDUFA11, LSM1, RNF10, MYL6, PIM1, MKRN1, GYPC, TERF2IP, HBG1, RPS15, ASCC2, MXI1, MT-CO1, METTL9, RPL21, AP2M1, UBB, RPS15A, FTH1, ALAS2, EPB42, SLC4A1, SOD2, FKBP8, MAP2K3, EPB41, RPL41, UQCR11, SELENBP1, HBM, MIIP, GTF3A, RPL13, EIF1, SKP1, HEMGN, GYPA, BCL2L1, MARCHF2, EMC3, C9orf78, GABARAPL2, PCMT1, GABARAP, CCNDBP1, SERF2, RPS3, MT-CO3, ATP5MF, RMC1, GNAS, GPX1, OAZ1, EIF4G1, CA1, HBA2, MZT2B, ITPR2, PRDX1, HBB, DCAF12, PCMTD2, ADIPOR1, FTL, TENT5C, TOMM6, RPLP2, PSMB7, NCOA4, SNCA, FBXO9, BNIP3L, BSG, UBA52, NUMA1, STRADB, UBL5, PRDX2, MARCHF8, FBXO7, HAGH, RIOK3, SLC25A37, TRIM58, CDKN2D, TMEM14B
Column: RMB2-24-e12671-s001.xlsx-TableS3-Unnamed_56

Genes (92): MZT2B, NCOA4, UBE2E3, SEC62, WIPI2, GPX1, TALDO1, HBQ1, NEDD4L, PIP4K2A, CYB5R3, REXO2, RALBP1, FAU, PFDN5, FTH1, RNF10, FKBP8, HBM, BAG6, MPP1, FMR1, HBG2, RPL37A, RIOK3, UBA52, BNIP3L, OSBP2, RPA1, SLC2A1, TPT1, GFUS, MYL6, RAP1B, RPL35A, RGS10, GABARAPL2, SLC25A39, RPS18, RPL41, UBB, SMOX, R3HDM4, CA1, MT-CO1, EIF1, HBA1, TCP11L2, SLC4A1, RPL37, SNCA, ARF1, H3-3A, EIF1B, TERF2IP, COX6A1, RBM18, GUK1, HBB, RPS15, SLC25A37, RPL21, GLRX5, BSG, ISCU, PNRC1, NDUFA3, STRADB, UBL5, TAF9, RPS12, HBA2, OAZ1, SERF2, BLVRB, FDFT1, MAP2K3, UBE2B, FTL, HBG1, MYL4, PFDN2, GYPC, CHP1, MT-ND6, RAD23A, ATP5F1B, SELENBP1, ALAS2, AHSP, DNAJB2, RPL18A
Column: RMB2-24-e12671-s001.xlsx-TableS3-Unnamed_58

Genes (92): HBB, HPS1, GALNT10, MT-ND4L, YBX3, STRADB, NBR1, ISCU, UBB, HBA1, HBG1, TCEA1, OAZ1, RPL21, ATP5MF, BPGM, SIAH2, CDC34, COX7B, HBG2, TCP11L2, MIMS2, UBQLN1, WNK1, NCOA4, GUK1, MT-CYB, HEMGN, ZDHHC7, SLC4A1, AHSP, GABARAPL2, GYPB, RPLP2, TTC1, OPTN, CSDE1, TOMM6, UBA52, RIOK3, GABARAP, SERF2, UBE2H, HBQ1, STOM, GMPR, ALAS2, BLVRB, GLRX5, HSPB1, CISD2, TRIM41, GPX1, HBA2, POLR1D, SLC25A39, C9orf78, FOXP1, PRDX2, FDFT1, FTH1, TENT5C, AGO2, LARP1, SNCA, MYL6, FBXO7, MKRN1, UQCR11, RPS24, R3HDM4, ADIPOR1, BTF3, SEC62, NDUFC1, RNF10, FTL, ELOB, SLC25A37, SELENBP1, MT-ATP6, SLC43A1, HBM, MED25, MT-CO1, MAP2K3, BNIP3L, SKP1, MT-ATP8, MAF1, RPL30, FKBP8
Column: RMB2-24-e12671-s001.xlsx-TableS3-Unnamed_60

Genes (91): GYPC, BABAM1, PITHD1, BAG1, FBXO9, SERF2, EPB42, MAP2K3, HBZ, HBM, EMC3, SLC4A1, MIMS2, HBB, TMBIM6, RIOK3, SLC25A37, CDKN2D, BNIP3L, SKP1, B2M, PFDN5, GABARAPL2, BPGM, TCP11L2, ALAS2, ARF1, BLVRB, C4A, MYL4, IRF3, UQCR11, RPS15, TERF2IP, HBG2, UBB, RPL21, BSG, GYPB, NDUFA13, PRDX2, MPP1, RPS2, FIS1, RPL6, WBP2, SLC25A39, NCOA4, PCGF5, RNF10, SELENBP1, MYL6, HBA2, UBA52, TESC, BCL2L1, GLRX5, LAMTOR5, GABARAP, AHSP, RPS3, RPL35A, PABPC1, HBG1, MT-CO1, HAGH, RPS27, FTL, NACA, USP15, OAZ1, DPCD, DCAF12, HBQ1, PSMD9, EPB41, MKRN1, CSDE1, SSBP3, GPX1, ELOB, RNASEK, HBA1, SNCA, GSPT1, CMAS, C9orf78, DPM2, UCP2, FKBP8, SEC62
Column: RMB2-24-e12671-s001.xlsx-TableS3-Unnamed_62

Genes (93): RPL26, RPS15A, FTH1, PTTG1, RPL5, RPL18A, ATP5MG, RPSA, EEF1A1, COX8A, PABPC1, HBG1, PSMA7, RPLP1, AHSP, RPS24, RPS18, PRDX2, SEC61B, TMA7, RPL19, H3-3A, RPL17, RPS29, RPL31, BLVRB, RPL35A, RPS27A, RPS16, RPL35, LUC7L3, RPS15, UFSP2, RPS14, RPS2, RPL37A, RPL28, RPS11, RPS13, MGST3, RPS20, HBA2, SOD1, HBB, RPS23, RPL23A, NUSAP1, RPS10, NACA, RPL13, UBA52, RPS17, GYPA, G3BP1, SMC4, TFRC, HNRNPC, RPL7, RPS5, UBL5, HBA1, HBG2, RPL27, RPL30, RPS8, HMGN2, UBB, RPS25, RPS3, RBX1, RPS12, RPLP2, RPL38, RPL14, RPL21, FTL, TPT1, RPS28, RPL41, ATP5ME, HBM, RPL13A, RPLP0, RPS21, RPS19, SLIRP, RPL8, HMGB2, RPS6, RPS27, RPS3A, PFDN5, RPL4
Column: RMB2-24-e12671-s001.xlsx-TableS3-Unnamed_64

Genes (92): TSPAN32, SNX19, HPS1, MAP2K3, MPP1, BSG, SVBP, SNX3, R3HDM4, RPS11, MRPL23, CMAS, FTL, ATP5MF, GPX1, CDK16, ARG1, EIF1, GABARAP, FKBP8, MIMS2, TMEM158, PRDX2, NDUFAF3, TTC1, TCP11L2, SNCA, OAZ1, FTH1, MYL6, TALDO1, SDCBP, UCP2, PABPC1, CLK3, HAGH, GUK1, ZMAT2, SLC25A39, AHSP, HBG2, GABARAPL2, HBM, TENT5C, RPL21, NCOA4, SLC4A1, MZT2B, HBB, MT-CO1, HBA2, RPS24, SEC62, BAG1, UBB, SLC25A37, COX6B1, JUND, BLVRB, MKRN1, FIS1, GYPC, FAU, PFDN5, HBG1, HNRNPK, UQCRH, GYPB, ZNF431, CUL4A, RPL38, RSU1, RPL41, EIF5, UBA52, RPS12, BPGM, ALAS2, HBA1, EIF2AK1, ATP5MG, FBXO7, MAP1LC3B, BNIP3L, RPS27, RPS17, TMBIM6, CHCHD2, KLF1, UBE2H, OPTN, SELENBP1
Column: RMB2-24-e12671-s001.xlsx-TableS3-Unnamed_66

Genes (93): HBA1, YBX3, HBB, EIF2AK1, MT-CO2, SERF2, HBA2, FTL, SNCA, PITHD1, CDKN2D, GPX1, BNIP3L, GYPA, MT-ND3, MKNK1, EIF5, CDC34, MAP2K3, EPB41, STMP1, NARS1, FBXO7, NCOA4, PFDN5, GYPB, STRADB, UBE2V1, ALAS2, RPS15A, NDUFA11, RPS15, TPT1, BLVRB, UQCR11, BAG1, UBE2O, HBG1, FAM89B, UBA52, ELOB, PSMF1, PRDX2, SLC4A1, BSG, AHSP, MYL6, DDX3X, HBG2, GYPC, MT-CO3, CA1, HEMGN, PRDX5, MICAL2, MKRN1, OAZ1, MT-ATP8, H1-2, TRIM58, HP1BP3, UBB, BPGM, RPL41, NDUFA1, C9orf78, SEC62, MPP1, CYB5A, RPS10, SLC25A37, FOXO4, RNF10, MT-ATP6, TAL1, GLRX5, SELENBP1, RAD23A, ORMDL3, MT-CO1, CCNI, MT-CYB, CISD2, UBE3A, GABARAPL2, MYL4, BTF3, FBXO9, UBE2H, SKP1, SLC25A39, HBM, PET100
Column: RMB2-24-e12671-s001.xlsx-TableS3-Unnamed_68

Genes (90): HBG2, PCGF5, MZT2B, AHSP, CCNI, MXI1, MAP1LC3B, TXNDC9, SELENBP1, RPL24, YBX3, RPL21, UBB, STRADB, FKBP8, DPCD, RPL41, HBA2, HAGH, TMBIM6, ZMAT2, MYL6, OAZ1, AKIRIN1, HPS1, PFDN5, RPL34, GPX1, OPTN, ALAS2, MT-CO3, SNCA, BNIP3L, ARPC4, UROD, VRK3, COX7B, HEMGN, RPS12, NSRP1, EMC3, SLC3A2, GYPE, UQCR11, HBG1, RPL6, TAX1BP1, CTSB, EIF1B, FTH1, RPS8, ADIPOR1, PRPSAP2, RNF10, ACTR10, STMP1, SLC25A37, STOM, BLVRB, COX7C, CA1, GYPC, SND1, RPL32, EIF2AK1, RPL14, TMEM59, HBA1, RPS15, ATP6V0B, ATP6V1D, GABARAPL2, PRDX2, MT-CO1, FAU, SEC62, MICOS10, SLC25A39, ARIH2, HBB, FBXO9, RPS28, SH3BGRL, RAB2B, SLC4A1, BLOC1S1, DCK, GYPB, HBM, FTL
Column: RMB2-24-e12671-s001.xlsx-TableS3-Unnamed_70

Genes (92): SEC62, NCOA4, SLC4A1, PRDX2, ELOB, CISD2, ALAS2, RBX1, SERF2, OSBP2, HBG1, SELENBP1, MYL6, SNCA, PCGF5, COX7A2, MXI1, HBB, SLC25A39, GYPB, HBA1, UFC1, BNIP3L, SKP1, UBA52, FAU, RPS28, MT-CO1, STRADB, UBB, MT-CO2, CNIH3, RPL24, RPL21, OAZ1, RPS10, MPP1, OST4, GLRX5, UCP2, BTF3, BPGM, POLR2I, GUK1, MGST3, FTL, GABARAPL2, RAD23A, DNAJA1, DDX17, TAX1BP1, MICAL2, CA1, UQCR11, NTAN1, SOD1, FTH1, TENT5C, FBXO7, MYL4, ISCU, SUPT4H1, XPO7, GYPA, WNK1, ANKH, SLC25A37, BLVRB, CREG1, RPLP1, COX7B, GPX1, RFK, RPS2, HBQ1, PSMD4, SH3BGRL, TNPO1, RPS18, LGALS3, USP15, FBXO9, EIF1B, EPB42, HAGH, HBA2, TSNAX, HBG2, AHSP, HBM, UBAC1, RIOK3
Column: RMB2-24-e12671-s001.xlsx-TableS3-Unnamed_72

Genes (91): FKBP8, EIF1B, SAP18, EPB41, OST4, UQCR11, NDUFA1, NCOA4, HBA2, RPS17, PSMD2, OSBP2, RPS15, GABARAPL2, COPE, EIF3C, ATP6V1D, SEC62, RPL21, FTL, YBX3, OAZ1, SNCA, ACP1, RNF10, SLC2A1, BPGM, RPS28, ATP5MG, TALDO1, TOX4, FTH1, SH3BGRL3, BTF3, AP2B1, CTSB, ALAS2, MYL4, UBA52, MKRN1, MT-CO1, HBM, MYL6, BNIP3L, COX20, SLC25A37, DDX3X, WNK1, STOML2, TMX4, THOC7, RPS29, ACTR3, AHSP, UBB, RPS13, BLVRB, GYPB, SERF2, HBG1, RPL24, BSG, RNF20, NDUFA7, HBA1, MT-CO2, CIAO2A, HBB, SKP1, PIP4K2A, HBG2, HBD, SLC25A39, GPX1, MIMS2, MXI1, LYL1, YPEL3, KPNA6, FBXO9, RAB2B, TPT1, POLR1D, SLC4A1, ADIPOR1, MED13L, TFDP1, GUK1, RPS12, HBQ1, RPL12
Column: RMB2-24-e12671-s001.xlsx-TableS3-Unnamed_74

Paper: PMC12401139 (part 1 of 5)
